Paper: PMC9688721
Source: Rummagene, which extracts columns of genes from supplementary tables. Genes are given as human symbols even where the study used another organism, and not in the table's order.

Column: cimb-44-00356.nxml--Gene
Caption: to assess the production capabilities of all primers prior to performing qRT-PCR on samples. **Table 1**  Primers for real-time quantitative PCRGAPDHIL-1βIL-6TNF-αCXCL5CCL5CCL2CXCL2CXCL8ZO-1OccludinClaudin 1Claudin 4TLR2TLR4CD14MD2MyD88IRF3
Genes (13): LY96 CXCL5 GAPDH TJP1 CCL5 CD14 IRF3 CXCL2 IL6 TLR4 TLR2 CCL2 CXCL8
